Source: Rummagene, which extracts columns of genes from supplementary tables. Genes are given as human symbols even where the study used another organism, and not in the table's order.

Genes (1014): A1CF, A4GNT, AADACL4, ACAT2, ACIN1, ACVR2B, ADAM8, ADAMTS1, ADAMTS18, ADAMTSL4, ADAR, ADRB2, AFAP1L1, AGO2, AGRN, AHNAK, AJUBA, AKAP14, AKAP8L, AKNA, AKT2, ALCAM, ALDOB, ALKAL2, ALX1, ALYREF, AMD1, ANAPC11, ANAPC15, ANG, ANGPTL2, ANKEF1, ANKRD10, ANKRD53, ANKRD6, ANP32B, ANP32E, ANPEP, AOPEP, APCDD1, API5, APLNR, AQP3, ARGLU1, ARHGAP39, ARHGAP45, ARID3A, ARL2, ARRDC3, ASTL, ATF3, ATF4, ATG16L1, ATP12A, ATP13A4, ATP1A1, ATP1B2, ATP2C2, ATP5PD, ATP6V0A4, ATP6V1B1, ATP6V1G3, ATP7B, ATXN7L3, AUP1, AXIN2, B3GNT7, BAHCC1, BAMBI, BARHL2, BCAM, BCAR3, BCAS2, BCCIP, BCL7A, BEND3, BHLHA9, BNIP1, BOLA2, BSPRY, BUB3, BUD13, C19orf53, C21orf58, C21orf91, C2orf68, C5, C6orf118, C6orf62, C8A, C8B, C8G, CA14, CA7, CASC3, CCAR2, CCDC159, CCDC17, CCDC59, CCDC83, CCND1, CCNK, CD274, CD86, CDC37, CDC42EP2, CDCP2, CDH2, CDH20, CDH6, CDHR4, CDK16, CDKL2, CDO1, CDX1, CDX2, CDX4, CECR2, CELF2, CELSR1, CELSR2, CENPN, CENPV, CERS2, CFAP107, CFAP141, CFAP20, CFAP276, CFAP52, CFAP96, CFAP97D1, CFB, CFD, CFI, CFP, CHCHD1, CHIC1, CHIT1, CHPF, CHTF18, CHTOP, CIART, CIMAP1A, CIMIP2C, CIMIP5, CIRBP, CISH, CLCNKA, CLGN, CLIC3, CLK1, CLK4, CNBD2, CNKSR1, COA3, COG4, COG8, COL13A1, COL4A5, COL6A2, COL8A1, COLEC12, COX7A2L, CPSF2, CR1, CRB1, CRIM1, CRYBG2, CSKMT, CSNK1A1, CSTF1, CTNNAL1, CTNNB1, CTPS1, CXCL12, CXCR4, CXXC1, CYP1A1, CYP26C1, DAG1, DAPK3, DBX1, DBX2, DCDC2, DCUN1D5, DDIT3, DDR1, DDX17, DDX43, DDX5, DDX51, DEDD2, DHRS3, DHX15, DIDO1, DKC1, DLX3, DLX6, DMAC1, DMD, DMRT2, DMRT3, DMRTA1, DNAJB12, DNAJB13, DNAJC8, DNMT3B, DPF1, DPP8, DRC11, DRC9, DSEL, DSPP, DTHD1, DUSP11, DUSP9, DYNLL1, DYNLT5, EAPP, EBAG9, EBNA1BP2, EDF1, EDN1, EEF1A2, EEF2, EFCAB5, EFEMP2, EFHB, EFHC1, EFHC2, EFNA1, EFNB3, EGR3, EGR4, EIF2B2, EIF3A, EIF3D, EIF3E, EIF3F, EIF3G, EIF3I, EIF4A1, EIF4A3, EIF4G2, ELF5, ELK4, ELOF1, ELOVL6, ELOVL7, EMG1, EMX1, EN2, ENC1, ENKUR, EPHA7, EPHB4, EPM2AIP1, EPOP, EPS8L1, ERF, ERH, ERMN, ETV1, EVA1B, EWSR1, EXOC3, EXOC3L2, F7, FAM171A2, FAM181A, FARSA, FASLG, FAT2, FAU, FBL, FBXL14, FCF1, FERMT1, FGF10, FGF3, FGFR4, FGL2, FHIT, FKBP6, FMNL2, FN1, FOXB1, FOXC1, FOXC2, FOXG1, FOXJ1, FOXN3, FOXN4, FRK, FRMD4A, FRMPD2, FSHB, FST, FTH1, FUBP1, FUBP3, FUS, FZD10, G3BP2, GABPB1, GAR1, GAS1, GAS2L1, GAS2L2, GATA3, GATA4, GATA5, GATAD2A, GBX1, GBX2, GCM1, GDNF, GFI1, GFM2, GFPT1, GFPT2, GJB6, GJC1, GLB1L2, GLI2, GLI3, GLYR1, GM2A, GNG10, GNL3, GP9, GPATCH8, GPC4, GPD1L, GPR156, GPR50, GPRC5C, GRAMD1A, GREB1L, GRHL1, GRHL3, GRPEL2, GTF2IRD1, H1-10, H2AZ1, HAND1, HARBI1, HDGF, HEPACAM2, HES3, HES4, HES5, HES6, HES7, HIF3A, HIPK1, HJV, HLX, HMGB2, HMGN2, HMX3, HNF1A, HNF1B, HNRNPA0, HNRNPA1, HNRNPA3, HNRNPC, HNRNPD, HNRNPH1, HNRNPH3, HNRNPL, HNRNPLL, HNRNPM, HNRNPU, HNRNPUL1, HNRNPUL2, HOXA1, HOXA2, HOXA3, HOXA5, HOXA7, HOXA9, HOXB13, HOXB2, HOXB3, HOXB4, HOXB5, HOXB7, HOXB8, HOXC4, HOXC6, HOXC8, HOXD3, HOXD4, HOXD8, HOXD9, HP, HS3ST3B1, HSBP1L1, HSP90AB1, HSPA9, HUNK, ID3, IDH2, IDO2, IGDCC3, IGF2, IGFBP5, IGSF22, IGSF9, IHH, IL1B, ILF3, IMP3, INAVA, ING3, IPO7, IRX2, IRX3, IRX5, ISG20L2, ISL1, ISYNA1, ITGA3, ITPR3, JAM3, KANK4, KAZALD1, KCNE1, KCNRG, KCP, KHDC4, KHDRBS1, KHSRP, KIAA1143, KIAA1549L, KIAA1614, KIF21B, KIF26A, KLB, KLF2, KLF5, KMT2A, KMT5C, KNOP1, KPNA4, KREMEN1, KREMEN2, KRT18, KRT4, KRT6A, KRT6C, KRT8, KYAT3, LACC1, LAMB1, LBX1, LCOR, LDLRAD1, LEF1, LFNG, LGTN, LIMD2, LIN28A, LMNB2, LMO2, LMX1B, LOXHD1, LPAR2, LPAR3, LPAR4, LPAR6, LPO, LRAT, LRIG3, LRIT1, LRP2, LRP2BP, LRP4, LRRC18, LRRC23, LRRC41, LRRC74A, LRRD1, LRRN1, LRTOMT, LSM12, LSP1, LUC7L, LURAP1L, LZTS2, MAGEL2, MAMLD1, MAPK6, MARCKS, MAS1, MATR3, MCM2, MCM3, MCM6, MDH1B, MED20, MEDAG, MEIS1, MEOX1, MESP2, METTL21A, METTL26, MFAP1, MIDN, MIEF1, MIXL1, MLEC, MMP11, MMP25, MNX1, MPZ, MRPL27, MRPL34, MRPS18B, MRPS34, MSANTD4, MSI1, MST1R, MSX1, MSX2, MTRF1L, MUC1, MUC15, MYC, MYCN, MYEF2, MYOD1, NAA10, NAA15, NANOS3, NAT14, NCBP2, NCOA5, NDRG2, NDUFAF1, NECTIN4, NEDD8, NEDD9, NET1, NEUROG1, NFKBIE, NFKBIL1, NFKBIZ, NFYC, NGFR, NINL, NIPAL1, NKRF, NKX1-2, NKX2-5, NKX2-6, NKX2-8, NME4, NOB1, NOL11, NOL7, NONO, NOP16, NOP53, NOP56, NOTCH1, NOX4, NPAS4, NPM1, NR5A2, NR6A1, NRARP, NRP2, NSFL1C, NSRP1, NTN1, NUCLEOLIN, NUP50, NUP54, NYNRIN, ODAD3, ODR4, OLAH, OLFM4, ONECUT2, OSR1, OSR2, OTX2, OVOL2, P2RY4, PABPC1, PABPN1, PAK1IP1, PAM16, PAN2, PAPPA2, PAX2, PAX6, PAX7, PAX8, PBX2, PBX3, PCDH10, PCDH18, PCDH19, PCDH7, PCDH8, PCF11, PCK2, PCNP, PCSK1, PDF, PDGFA, PDGFRA, PDZRN3, PFKFB3, PGBD4, PGLYRP1, PHF21B, PHLDB1, PHLDB2, PHOX2A, PIERCE1, PIK3C2B, PIP5K1B, PITHD1, PKDCC, PLCB2, PLEKHN1, PLK4, PLOD2, PLRG1, PNISR, PNO1, PNRC2, PODXL, POLR1H, POLR2A, POP5, POU2F2, POU3F4, PPARG, PPDPF, PPIL1, PPM1G, PPM1H, PPP1R1B, PPP4R3A, PPWD1, PRB2, PRDM1, PRDM12, PRG4, PRKRIP1, PRKX, PRMT1, PRORP, PRPF8, PRRT4, PRTG, PSCA, PSMA5, PSMC1, PSMC3, PSMD4, PSMD6, PSMD7, PSPC1, PTBP2, PTGDS, PTGES3, PTPRF, PTPRS, PTRH1, PTRH2, PUF60, PURA, QKI, QRICH1, RAB17, RAB25, RAB27A, RAB34, RAB38, RABGAP1, RAD17, RANBP3L, RARA, RARG, RASGEF1B, RASSF10, RBFOX2, RBIS, RBL1, RBM10, RBM12, RBM15, RBM20, RBM38, RBM39, RBM45, RBM47, RBMS1, RBMX, RCCD1, RCOR1, RCOR3, RDH5, RELT, RETN, RHBDL3, RHEBL1, RHOB, RHOF, RHPN2, RIBC2, RIPPLY1, RIPPLY2, RLF, RNF125, RNF20, RNF25, RNMT, RNPS1, ROBO2, ROR1, ROR2, RP9, RPA1, RPL12, RPL22, RPL37, RPS10, RPS3, RPS5, RPS9, RPUSD1, RPUSD4, RRAS, RRP7A, RRS1, RSL1D1, RSL24D1, RSPH1, RSPH3, RSPO2, RSPO3, RSRC1, RTL6, RUNX1, SACK1D, SAFB, SALL1, SALL2, SAMD10, SAP30BP, SARNP, SAXO2, SAXO4, SCAF11, SCEL, SCHIP1, SEMA4B, SEPHS1, SERBP1, SESN1, SET, SETDB2, SF1, SF3B1, SF3B6, SFPQ, SFRP2, SFRP5, SFT2D2, SH3TC2, SHD, SHH, SIKE1, SIM1, SIX3, SKIDA1, SKP2, SLC13A1, SLC13A4, SLC15A2, SLC16A6, SLC24A3, SLC25A39, SLC25A4, SLC26A4, SLC2A1, SLC2A2, SLC34A2, SLC35C1, SLC37A1, SLC39A8, SLC3A1, SLC4A10, SLC4A4, SLC61A1, SLC66A3, SLC7A7, SLC7A8, SLC9A3, SLCO4C1, SLIRP, SLTM, SMAD7, SMAP1, SMARCAL1, SMO, SMOC1, SMPD1, SMYD3, SNAI1, SNAI2, SNRNP27, SNRNP70, SNRPA, SNRPA1, SNRPC, SNRPD3, SNRPE, SNRPF, SNRPN, SNU13, SOX10, SOX11, SOX17, SOX2, SOX8, SOX9, SP1, SP7, SP8, SPATA1, SPATA18, SPATA2, SPC24, SPCS2, SPIB, SPIN1, SPMIP7, SPRY2, SPRY4, SREK1, SRFBP1, SRGAP1, SRSF1, SRSF11, SRSF4, SRSF5, SRSF6, SSR4, ST6GALNAC2, ST8SIA2, ST8SIA6, STKLD1, STMN1, STON2, SUMO3, SVOPL, SYNCRIP, SYT16, SYTL5, TACC1, TAL1, TARDBP, TBX1, TBX18, TBX20, TBX22, TBX3, TCERG1, TCF15, TCF21, TEAD1, TEKT1, TEKT4, TET2, TEX26, TEX47, TFAP2B, TFAP2E, TFCP2L1, TFPI2, THBS4, THRAP3, TIA1, TIMP3, TM4SF18, TMED1, TMED10, TMED2, TMED4, TMEM177, TMEM183A, TMEM213, TMEM222, TMEM44, TMEM45B, TMEM61, TMEM69, TMOD1, TMPO, TMX2, TNNT1, TNPO2, TOB2, TOMM20, TOMM22, TOMM6, TOP1, TOX3, TP53, TP73, TPBG, TPT1, TRA2B, TRAF4, TRAK1, TRIM29, TRIM50, TRIM69, TRIM71, TRPS1, TRPV6, TSC22D3, TSGA10, TSHZ1, TSLIG1, TUBA1A, TUBA1B, TUBA3C, TUBA3D, TUBA4A, U2AF1, U2AF2, UBA52, UBALD2, UBB, UBE2L3, UBL4A, UBTF, UGDH, UMPS, UNC50, UNC5B, UPK1A, UPK3B, USH2A, UTP11, VAMP5, VAPB, VASN, VCPKMT, VCX3B, VEZF1, VGLL1, VGLL3, VGLL4, VPS52, VTCN1, WBP4, WDR72, WEE1, WNT3, WNT4, WNT5B, WNT6, WNT8A, WNT8B, WNT9B, WWOX, XBP1, XRN2, XTBD1, YLPM1, YTHDC1, YWHAB, YWHAZ, ZBED8, ZC3H10, ZC3H11A, ZC3H12C, ZC4H2, ZEB2, ZIC5, ZMAT5, ZNF182, ZNF184, ZNF207, ZNF226, ZNF23, ZNF250, ZNF326, ZNF337, ZNF423, ZNF462, ZNF474, ZNF516, ZNF577, ZNF616, ZNF624, ZNF638, ZNF697, ZNF703, ZNF750, ZNF765, ZNF93, ZRANB2, ZSCAN9
Column: 12859_2018_2405_MOESM3_ESM.xlsx-delay_Overlaps-Unnamed_1
Caption: as “same-up-down” with the first breakpoint occurring after Stage 8 (Additional file 1: Figure S**3**)  Enrichment results of Axolotl RNA-seq data. (XLSX 105 kb)

Genes (1019): A1CF, A4GNT, AADACL4, ACAT2, ACIN1, ACVR2B, ADAM8, ADAMTS1, ADAMTS18, ADAMTSL4, ADAR, ADRB2, AFAP1L1, AGO2, AGRN, AHNAK, AJUBA, AK8, AKAP14, AKAP8L, AKNA, AKT2, ALCAM, ALDOB, ALKAL1, ALKAL2, ALX1, ALYREF, AMD1, ANAPC11, ANAPC15, ANG, ANGPTL2, ANKEF1, ANKRD10, ANKRD53, ANKRD6, ANP32B, ANP32E, ANPEP, AOPEP, APCDD1, API5, APLNR, AQP3, ARGLU1, ARHGAP45, ARID3A, ARL2, ARRDC3, ASTL, ATF3, ATF4, ATG16L1, ATP12A, ATP13A4, ATP1A1, ATP1B2, ATP2C2, ATP5PD, ATP6V0A4, ATP6V1B1, ATP6V1G3, ATP7B, ATXN7L3, AUP1, AXDND1, AXIN2, B3GNT7, BAHCC1, BAMBI, BARHL2, BCAM, BCAR3, BCAS2, BCCIP, BCL7A, BEND3, BHLHA9, BNIP1, BOLA2, BSPRY, BUB3, BUD13, C19orf53, C21orf58, C21orf91, C2orf68, C5, C6orf118, C6orf62, C8A, C8B, C8G, CA14, CA7, CASC3, CATIP, CCAR2, CCDC159, CCDC17, CCDC59, CCDC83, CCND1, CCNK, CD274, CD86, CDC37, CDC42EP2, CDCP2, CDH2, CDH20, CDH6, CDHR4, CDK16, CDKL2, CDO1, CDX1, CDX2, CDX4, CECR2, CELF2, CELSR1, CELSR2, CENPN, CENPV, CERS2, CFAP107, CFAP141, CFAP20, CFAP276, CFAP52, CFAP96, CFAP97D1, CFB, CFD, CFI, CFP, CHCHD1, CHIC1, CHIT1, CHPF, CHTF18, CHTOP, CIART, CIMAP1A, CIMIP2C, CIMIP5, CIRBP, CISH, CLCNKA, CLGN, CLIC3, CLK1, CLK4, CNBD2, CNKSR1, COA3, COG4, COG8, COL13A1, COL4A5, COL6A2, COL8A1, COLEC12, COX7A2L, CPSF2, CR1, CRB1, CRIM1, CRYBG2, CSKMT, CSNK1A1, CSTF1, CTNNAL1, CTNNB1, CTPS1, CXCL12, CXCR4, CXXC1, CYP1A1, CYP26C1, DAG1, DAPK3, DBX1, DBX2, DCDC2, DCUN1D5, DDIT3, DDR1, DDX17, DDX43, DDX5, DDX51, DEDD2, DHRS3, DHX15, DIDO1, DKC1, DLX3, DLX6, DMAC1, DMD, DMRT2, DMRT3, DMRTA1, DNAJB12, DNAJB13, DNAJC8, DNMT3B, DPF1, DPP8, DRC11, DRC9, DSEL, DSPP, DTHD1, DUSP11, DUSP9, DYNLL1, DYNLT5, EAPP, EBAG9, EBNA1BP2, EDF1, EDN1, EEF1A2, EEF2, EFCAB5, EFEMP2, EFHB, EFHC1, EFHC2, EFNA1, EFNB3, EGR3, EGR4, EIF2B2, EIF3A, EIF3D, EIF3E, EIF3F, EIF3G, EIF3I, EIF4A1, EIF4A3, EIF4G2, ELF5, ELK4, ELOF1, ELOVL6, ELOVL7, EMG1, EMX1, EN2, ENC1, ENKUR, EPHA7, EPHB4, EPM2AIP1, EPOP, EPS8L1, ERF, ERH, ERMN, ETV1, EVA1B, EWSR1, EXOC3, EXOC3L2, F7, FAM171A2, FAM181A, FARSA, FASLG, FAT2, FAU, FBL, FBXL14, FCF1, FERMT1, FGF10, FGF3, FGFR4, FGL2, FHIT, FKBP6, FMNL2, FN1, FOXB1, FOXC1, FOXC2, FOXG1, FOXJ1, FOXN3, FOXN4, FRK, FRMD4A, FRMPD2, FSHB, FST, FTH1, FUBP1, FUBP3, FUS, FZD10, G3BP2, GABPB1, GAR1, GAS1, GAS2L1, GAS2L2, GATA3, GATA4, GATA5, GATAD2A, GBX1, GBX2, GCM1, GDNF, GFI1, GFM2, GFPT1, GFPT2, GJB6, GJC1, GLB1L2, GLI2, GLI3, GLYR1, GM2A, GNG10, GNL3, GP9, GPATCH8, GPC4, GPD1L, GPR156, GPR50, GPRC5C, GRAMD1A, GREB1L, GRHL1, GRHL3, GRPEL2, GTF2IRD1, H1-10, H2AZ1, HAND1, HARBI1, HDGF, HDX, HEPACAM2, HES3, HES4, HES5, HES6, HES7, HIF3A, HIPK1, HJV, HLX, HMGB2, HMGN2, HMX3, HNF1A, HNF1B, HNRNPA0, HNRNPA1, HNRNPA3, HNRNPC, HNRNPD, HNRNPH1, HNRNPH3, HNRNPL, HNRNPLL, HNRNPM, HNRNPU, HNRNPUL1, HNRNPUL2, HOXA1, HOXA2, HOXA3, HOXA5, HOXA7, HOXA9, HOXB13, HOXB2, HOXB3, HOXB4, HOXB5, HOXB7, HOXB8, HOXC4, HOXC6, HOXC8, HOXD3, HOXD4, HOXD8, HOXD9, HS3ST3B1, HSBP1L1, HSP90AB1, HSPA9, HUNK, ID3, IDH2, IDO2, IGDCC3, IGF2, IGFBP5, IGSF22, IGSF9, IHH, IL1B, ILF3, IMP3, INAVA, ING3, IPO7, IRX2, IRX3, IRX5, ISG20L2, ISL1, ISYNA1, ITGA3, ITPR3, JAM3, KANK4, KAZALD1, KCNE1, KCNRG, KCP, KHDC4, KHDRBS1, KHSRP, KIAA1143, KIAA1549L, KIAA1614, KIF21B, KIF26A, KLB, KLF2, KLF5, KMT2A, KMT5C, KNOP1, KPNA4, KREMEN1, KREMEN2, KRT18, KRT4, KRT6A, KRT6C, KRT8, KYAT3, LACC1, LAMB1, LBX1, LCOR, LDLRAD1, LEF1, LFNG, LGTN, LIMD2, LIN28A, LMNB2, LMO2, LMX1B, LOXHD1, LPAR2, LPAR3, LPAR4, LPAR6, LPO, LRAT, LRIG3, LRIT1, LRP2, LRP2BP, LRP4, LRRC18, LRRC23, LRRC41, LRRC74A, LRRN1, LRTOMT, LSM12, LSP1, LUC7L, LURAP1L, LZTS2, MAGEL2, MAMLD1, MAPK6, MARCKS, MAS1, MATR3, MCM2, MCM3, MCM6, MDH1B, MED20, MEDAG, MEIS1, MEOX1, MESP2, METTL21A, METTL26, MFAP1, MIDN, MIEF1, MIXL1, MLEC, MMP11, MMP25, MNX1, MPZ, MRPL27, MRPL34, MRPS18B, MRPS34, MSANTD4, MSI1, MST1R, MSX1, MSX2, MTRF1L, MUC1, MUC15, MYC, MYCN, MYEF2, MYOD1, NAA10, NAA15, NANOS3, NAT14, NCBP2, NCOA5, NDRG2, NDUFAF1, NECTIN4, NEDD8, NEDD9, NET1, NEUROG1, NFKBIE, NFKBIL1, NFKBIZ, NFYC, NGFR, NINL, NIPAL1, NKRF, NKX1-2, NKX2-5, NKX2-6, NKX2-8, NME4, NOB1, NOL11, NOL7, NONO, NOP16, NOP53, NOP56, NOTCH1, NOX4, NPAS4, NPM1, NR5A2, NR6A1, NRARP, NRP2, NSFL1C, NSRP1, NTN1, NUCLEOLIN, NUP50, NUP54, NYNRIN, ODAD3, ODR4, OLAH, OLFM4, ONECUT2, OSR1, OSR2, OTX2, OVOL2, P2RY4, PABPC1, PABPN1, PAK1IP1, PAN2, PAPPA2, PAX2, PAX6, PAX7, PAX8, PBX2, PBX3, PCDH10, PCDH18, PCDH19, PCDH7, PCDH8, PCF11, PCK2, PCNP, PCSK1, PDF, PDGFA, PDGFRA, PDZRN3, PFKFB3, PGBD4, PGLYRP1, PHF21B, PHLDB1, PHLDB2, PHOX2A, PIERCE1, PIK3C2B, PIP5K1B, PITHD1, PKDCC, PLCB2, PLEKHN1, PLK4, PLOD2, PLRG1, PNISR, PNO1, PNRC2, PODXL, POLR1H, POLR2A, POP5, POU2F2, POU3F4, PPARG, PPDPF, PPIL1, PPM1G, PPM1H, PPP1R1B, PPP4R3A, PPWD1, PRB2, PRDM1, PRDM12, PRG4, PRKRIP1, PRKX, PRMT1, PRORP, PRPF8, PRRT4, PRTG, PSCA, PSMA5, PSMC1, PSMC3, PSMD4, PSMD6, PSMD7, PSPC1, PTBP2, PTGDS, PTGES3, PTPRF, PTPRS, PTRH1, PTRH2, PUF60, PURA, QKI, QRICH1, RAB17, RAB25, RAB27A, RAB34, RAB38, RABGAP1, RAD17, RANBP3L, RARA, RARG, RASGEF1B, RASSF10, RBFOX2, RBIS, RBL1, RBM10, RBM12, RBM15, RBM20, RBM38, RBM39, RBM45, RBM47, RBMS1, RBMX, RCCD1, RCOR1, RCOR3, RDH5, RELT, RETN, RFX6, RHBDL3, RHEBL1, RHOB, RHOF, RHPN2, RIBC2, RIIAD1, RIPPLY1, RIPPLY2, RLF, RNF125, RNF20, RNF25, RNMT, RNPS1, ROBO2, ROR1, ROR2, RP9, RPA1, RPL12, RPL22, RPL37, RPS10, RPS3, RPS5, RPS9, RPUSD1, RPUSD4, RRAS, RRP7A, RRS1, RSL1D1, RSL24D1, RSPH1, RSPH3, RSPO2, RSPO3, RSRC1, RTL6, RUNX1, SACK1D, SAFB, SALL1, SALL2, SAMD10, SAP30BP, SARNP, SAXO2, SAXO4, SCAF11, SCAND3, SCEL, SCHIP1, SEMA4B, SEPHS1, SERBP1, SESN1, SET, SETDB2, SF1, SF3B1, SF3B6, SFPQ, SFRP2, SFRP5, SFT2D2, SH3TC2, SHD, SHH, SIKE1, SIM1, SIX3, SKIDA1, SKP2, SLC13A1, SLC13A4, SLC15A2, SLC16A6, SLC24A3, SLC25A39, SLC25A4, SLC26A4, SLC2A1, SLC2A2, SLC34A2, SLC35C1, SLC37A1, SLC39A8, SLC3A1, SLC4A10, SLC4A4, SLC61A1, SLC66A3, SLC7A7, SLC7A8, SLC9A3, SLCO4C1, SLIRP, SLTM, SMAD7, SMAP1, SMARCAL1, SMO, SMOC1, SMPD1, SMYD3, SNAI1, SNAI2, SNRNP27, SNRNP70, SNRPA, SNRPA1, SNRPC, SNRPD3, SNRPE, SNRPF, SNRPN, SNU13, SOX10, SOX11, SOX17, SOX2, SOX8, SOX9, SP1, SP7, SP8, SPATA1, SPATA18, SPATA2, SPC24, SPCS2, SPIB, SPIN1, SPMIP7, SPRY2, SPRY4, SREK1, SRFBP1, SRGAP1, SRSF1, SRSF10, SRSF11, SRSF4, SRSF5, SRSF6, SSR4, ST6GALNAC2, ST8SIA2, ST8SIA6, STKLD1, STMN1, STON2, SUMO3, SVOPL, SYNCRIP, SYT16, SYTL5, TACC1, TAL1, TARDBP, TBX1, TBX18, TBX20, TBX22, TBX3, TCERG1, TCF15, TCF21, TEAD1, TEKT1, TEKT4, TET2, TEX26, TEX47, TFAP2B, TFAP2E, TFCP2L1, TFPI2, THBS4, THRAP3, TIA1, TIMP3, TM4SF18, TMED1, TMED10, TMED2, TMED4, TMEM177, TMEM183A, TMEM213, TMEM222, TMEM44, TMEM45B, TMEM61, TMEM69, TMOD1, TMPO, TMX2, TNNT1, TNPO2, TOB2, TOMM20, TOMM22, TOMM6, TOP1, TOX3, TP53, TP73, TPBG, TPT1, TRA2B, TRAF4, TRAK1, TRIM29, TRIM50, TRIM69, TRIM71, TRPS1, TRPV6, TSC22D3, TSGA10, TSHZ1, TSLIG1, TUBA1A, TUBA1B, TUBA3C, TUBA3D, TUBA4A, U2AF1, U2AF2, UBA52, UBALD2, UBE2L3, UBL4A, UBTF, UGDH, UMPS, UNC50, UNC5B, UPK1A, UPK3B, USH2A, UTP11, VAMP5, VAPB, VASN, VCPKMT, VCX3B, VEZF1, VGLL1, VGLL3, VGLL4, VPS52, VTCN1, WBP4, WDR72, WEE1, WNT3, WNT4, WNT5B, WNT6, WNT8A, WNT8B, WNT9B, WWOX, XBP1, XRN2, XTBD1, YLPM1, YTHDC1, YWHAB, YWHAZ, ZBED8, ZC3H10, ZC3H11A, ZC3H12C, ZC4H2, ZEB2, ZIC5, ZMAT5, ZNF182, ZNF184, ZNF207, ZNF226, ZNF23, ZNF250, ZNF326, ZNF337, ZNF423, ZNF462, ZNF474, ZNF516, ZNF577, ZNF616, ZNF624, ZNF638, ZNF697, ZNF703, ZNF750, ZNF765, ZNF829, ZNF93, ZRANB2, ZSCAN9
Column: 12859_2018_2405_MOESM3_ESM.xlsx-delayPeak_geneList-UBB
Caption: as “same-up-down” with the first breakpoint occurring after Stage 8 (Additional file 1: Figure S**3**)  Enrichment results of Axolotl RNA-seq data. (XLSX 105 kb)

Genes (96): ADGRL2, AFG2B, ANKRD50, ANKS3, ARMC5, ATN1, ATXN7, AXL, BICDL1, BLTP3A, BMPR1B, BRPF1, CBLL1, CCNB3, CDC23, CDCA7L, CIPC, CSNK1G1, CTTNBP2NL, DDX6, E2F8, EMSY, ETV3, FAM193B, FAM199X, FANCF, FBXL5, FICD, FIGN, FOXM1, FUT4, FZR1, GPBP1L1, GRPEL1, GSE1, H6PD, HP, HSPA13, IRF2BP1, KANSL1, KDM2A, KIF23, LHFPL2, LPAR1, MAML1, MIS12, MLLT6, NCOA1, NHSL1, NSD1, OTX1, PAK4, PIAS3, RALGDS, RFESD, RNF139, SETD1B, SGF29, SH2B2, SLC19A1, SLC35A4, SLC38A7, SLC39A6, SMURF2, SPRED2, SRGAP2, STX5, TADA1, TFAP4, THAP1, TLE4, TRIM8, TRIT1, TTC14, TXLNA, UBE2Z, XPC, YARS2, YTHDF1, ZFPM1, ZFTA, ZNF12, ZNF282, ZNF34, ZNF384, ZNF397, ZNF41, ZNF418, ZNF484, ZNF572, ZNF605, ZNF628, ZNF668, ZNF777, ZSWIM6, ZSWIM9
Column: 12859_2018_2405_MOESM3_ESM.xlsx-cycle_Overlaps-Unnamed_1
Caption: as “same-up-down” with the first breakpoint occurring after Stage 8 (Additional file 1: Figure S**3**)  Enrichment results of Axolotl RNA-seq data. (XLSX 105 kb)

Genes (95): ADGRL2, AFG2B, ANKRD50, ANKS3, ARMC5, ATN1, ATXN7, AXL, BICDL1, BLTP3A, BMPR1B, BRPF1, CBLL1, CCNB3, CDC23, CDCA7L, CIPC, CSNK1G1, CTTNBP2NL, DDX6, E2F8, EMSY, ETV3, FAM193B, FAM199X, FANCF, FBXL5, FICD, FIGN, FOXM1, FUT4, FZR1, GPBP1L1, GRPEL1, GSE1, H6PD, HSPA13, IRF2BP1, KANSL1, KDM2A, KIF23, LHFPL2, LPAR1, MAML1, MIS12, MLLT6, NCOA1, NHSL1, NSD1, OTX1, PAK4, PIAS3, PLEKHG4B, RALGDS, RFESD, RNF139, SETD1B, SGF29, SLC19A1, SLC35A4, SLC38A7, SLC39A6, SMURF2, SPRED2, SRGAP2, STX5, TADA1, TFAP4, THAP1, TLE4, TRIM8, TRIT1, TTC14, TXLNA, UBE2Z, XPC, YARS2, YTHDF1, ZFPM1, ZFTA, ZNF12, ZNF282, ZNF34, ZNF384, ZNF397, ZNF41, ZNF418, ZNF484, ZNF572, ZNF605, ZNF628, ZNF668, ZNF777, ZSWIM6, ZSWIM9
Column: 12859_2018_2405_MOESM3_ESM.xlsx-cycle_geneList-SH2B2
Caption: as “same-up-down” with the first breakpoint occurring after Stage 8 (Additional file 1: Figure S**3**)  Enrichment results of Axolotl RNA-seq data. (XLSX 105 kb)

Paper: PMC6192113
